Paper: PMC7751641
Gene lists read by software from the paper's tables and supplementary files (Rummagene). Names were converted to human gene symbols, whatever the organism studied; row order is not kept.

Column: Table3_v1.XLSX-Sheet1-Unnamed_2
Caption: Click here for additional data file
Genes (100): ACACA, ACHE, ADH1B, ADRA1A, AHR, AHSA1, AKR1B1, ALOX5, AR, BCL2, BDNF, BIRC5, CASP3, CASP8, CASP9, CAV1, CCNB1, CCND1, CETP, CHEK2, CHRM1, CHRM2, CHRM3, CHRM4, CHRNA2, COL3A1, CRP, CTSD, CYP1A1, CYP1B1, CYP3A4, DCAF5, DIO1, DNPEP, DUOX2, EGFR, EIF6, ELK1, ERBB2, ERBB3, ESR1, F7, FABP1, FCER2, FOS, GABRA1, GSK3B, GSTM1, GSTM2, GSTP1, HIF1A, HK2, HSF1, HSPB1, ICAM1, IGF2, IGFBP3, IL6, INS, IRF1, ITGB2, LPL, MGAM, MYC, NCOA1, NCOA2, NFE2L2, NFKBIA, NOS3, NPEPPS, NQO1, NR1I3, PAM, PARP1, PGR, PLAU, PON1, POR, PPARG, PRKCA, PRSS1, PSMD3, PTGER3, PTGS1, RAF1, RASA1, RASSF1, RB1, RELA, RUNX1T1, RUNX2, SELE, SLC2A2, SLC2A4, TBXA2R, TEP1, TP63, UCP2, VCAM1, VEGFA

Column: Table7_v1.XLSX-Sheet1-Supplementary_Table_S7_Details_of_the_PPI_network
Caption: Click here for additional data file
Genes (78): ACACA, ACHE, ADRA1A, AHR, AKR1B1, ALOX5, AR, BCL2, BDNF, BIRC5, CASP3, CASP8, CASP9, CAV1, CCNB1, CCND1, CHEK2, CHRM2, CHRNA2, CIDEA, COL3A1, CRP, CYP1A1, CYP1B1, CYP3A4, EGFR, ELK1, ERBB2, ERBB3, ESR1, F7, FABP1, FOS, GSK3B, GSTM1, GSTP1, HIF1A, HK2, HSF1, HSPB1, ICAM1, IGF2, IGFBP3, IL6, INS, IRF1, ITGB2, LPL, MGAM, MYC, NCOA1, NCOA2, NFE2L2, NOS3, NQO1, NR1I3, PARP1, PGR, PLAU, PON1, POR, PPARG, PRKCA, PTGS1, RAF1, RASA1, RASSF1, RB1, RELA, RUNX2, SELE, SLC2A2, SLC2A4, TBXA2R, TP63, UCP2, VCAM1, VEGFA

Column: Table7_v1.XLSX-Sheet1-Unnamed_1
Caption: Click here for additional data file
Genes (80): ACHE, ADH1B, ADRA1A, AHR, AKR1B1, ALOX5, AR, BCL2, BDNF, BIRC5, CASP3, CASP8, CASP9, CAV1, CCNB1, CCND1, CETP, CHEK2, CHRM3, CHRNA2, CIDEA, COL3A1, CRP, CTSD, CYP1A1, CYP3A4, EGFR, ERBB2, ERBB3, ESR1, F7, FABP1, FOS, GSK3B, GSTM1, GSTP1, HIF1A, HK2, HSF1, HSPB1, ICAM1, IGF2, IGFBP3, IL6, INS, IRF1, ITGB2, LPL, MGAM, NCOA1, NCOA2, NFE2L2, NFKBIA, NOS3, NQO1, NR1I3, PAM, PARP1, PGR, PLAU, PON1, POR, PPARG, PRKCA, PTGER3, PTGS1, RAF1, RASA1, RASSF1, RB1, RELA, RUNX2, SELE, SLC2A2, SLC2A4, TBXA2R, TP63, UCP2, VCAM1, VEGFA

Column: Table5_v1.XLSX-Sheet1-Supplementary_Table_S5_The_overlapping_gene_symbols_between_disease_obesity_and_drug_ZBM
Caption: Click here for additional data file
Genes (87): ACACA, ACHE, ADH1B, ADRA1A, AHR, AKR1B1, ALOX5, AR, BCL2, BDNF, BIRC5, CASP3, CASP8, CASP9, CAV1, CCNB1, CCND1, CETP, CHEK2, CHRM2, CHRM3, CHRNA2, COL3A1, CRP, CTSD, CYP1A1, CYP1B1, CYP3A4, EGFR, EIF6, ELK1, ERBB2, ERBB3, ESR1, F7, FABP1, FOS, GABRA1, GSK3B, GSTM1, GSTP1, HIF1A, HK2, HSF1, HSPB1, ICAM1, IGF2, IGFBP3, IL6, INS, IRF1, ITGB2, LPL, MGAM, MYC, NCOA1, NCOA2, NFE2L2, NFKBIA, NOS3, NQO1, NR1I3, PAM, PARP1, PGR, PLAU, PON1, POR, PPARG, PRKCA, PTGER3, PTGS1, RAF1, RASA1, RASSF1, RB1, RELA, RUNX1T1, RUNX2, SELE, SLC2A2, SLC2A4, TBXA2R, TP63, UCP2, VCAM1, VEGFA
